Paper: PMC10570222
Source: Rummagene, which extracts columns of genes from supplementary tables. Genes are given as human symbols even where the study used another organism, and not in the table's order.

Column: 10654_2023_1048_MOESM2_ESM.xlsx-Table_S2-Unnamed_2; 10654_2023_1048_MOESM4_ESM.xlsx-S4a_ER_OR_analysis-Unnamed_1; 10654_2023_1048_MOESM4_ESM.xlsx-S4c_ER-_OR_analysis-Unnamed_1; 10654_2023_1048_MOESM4_ESM.xlsx-S4e_PR_OR_analysis-Unnamed_1; 10654_2023_1048_MOESM4_ESM.xlsx-S4g_PR-_OR_analysis-Unnamed_1; and 1 more
Caption: Supplementary file2 (XLSX 30 KB)
Genes (16): MAPK8, DDC, NR1D2, RORA, RORC, MTNR1A, NFIL3, TPH2, MAP2K1, RAF1, TPH1, MTNR1B, RORB, MAP2K2, MAPK1, NR1D1

Column: 10654_2023_1048_MOESM4_ESM.xlsx-S4h_PR-_BFDP-Unnamed_1
Caption: Supplementary file4 (XLSX 130 KB)
Genes (6): RORA, TPH2, MAP2K1, MAPK8, MAP2K2, MAPK1

Column: 10654_2023_Article_1048.nxml--SNP
Caption: Tumor hormone-receptor status was ER-positive (ER+) for 14,724 patients and ER-negative (ER−) for **3**  Breast-cancer risk associations and Bayesian false-discovery probability (BFDP, bold text indicates BFDP < 0.8) of individual SNPs with p values < 0.05 in adjusted logistic regression models for dominant or recessive models* stratified by tumor hormone-receptor status, each subgroup sorted by ORb0.1dominantTPH2NFIL3MAPK8DDCRORAMAP2K2MAP2K1MAPK1
Genes (8): DDC, MAP2K2, MAPK8, RORA, MAPK1, MAP2K1, NFIL3, TPH2
